Paper: PMC10229861
Gene lists read by software from the paper's tables and supplementary files (Rummagene). Names were converted to human gene symbols, whatever the organism studied; row order is not kept.

Column: Table_1.xlsx-Table_S1-Table_S1_The_list_of_EMT-related_genes
Caption: subsequent analysis. GSEA (https://www.gseamsigdb.org/gsea/index.jsp) was used to retrieve 201 EMT-related genes, as listed in **Supplementary Table S1**  Click here for additional data file
Genes (200): ABI3BP, ACTA2, ADAM12, ANPEP, APLP1, AREG, BASP1, BDNF, BGN, BMP1, CADM1, CALD1, CALU, CAP2, CAPG, CCN1, CCN2, CD44, CD59, CDH11, CDH2, CDH6, COL11A1, COL12A1, COL16A1, COL1A1, COL1A2, COL3A1, COL4A1, COL4A2, COL5A1, COL5A2, COL5A3, COL6A2, COL6A3, COL7A1, COL8A2, COLGALT1, COMP, COPA, CRLF1, CTHRC1, CXCL1, CXCL12, CXCL6, CXCL8, DAB2, DCN, DKK1, DPYSL3, DST, ECM1, ECM2, EDIL3, EFEMP2, ELN, EMP3, ENO2, FAP, FAS, FBLN1, FBLN2, FBLN5, FBN1, FBN2, FERMT2, FGF2, FLNA, FMOD, FN1, FOXC2, FSTL1, FSTL3, FUCA1, FZD8, GADD45A, GADD45B, GAS1, GEM, GJA1, GLIPR1, GPC1, GPX7, GREM1, HTRA1, ID2, IGFBP2, IGFBP3, IGFBP4, IL15, IL32, IL6, INHBA, ITGA2, ITGA5, ITGAV, ITGB1, ITGB3, ITGB5, JUN, LAMA1, LAMA2, LAMA3, LAMC1, LAMC2, LGALS1, LOX, LOXL1, LOXL2, LRP1, LRRC15, LUM, MAGEE1, MATN2, MATN3, MCM7, MEST, MFAP5, MGP, MMP1, MMP14, MMP2, MMP3, MSX1, MXRA5, MYL9, MYLK, NID2, NNMT, NOTCH2, NT5E, NTM, OXTR, P3H1, PCOLCE, PCOLCE2, PDGFRB, PDLIM4, PFN2, PLAUR, PLOD1, PLOD2, PLOD3, PMEPA1, PMP22, POSTN, PPIB, PRRX1, PRSS2, PTHLH, PTX3, PVR, QSOX1, RGS4, RHOB, SAT1, SCG2, SDC1, SDC4, SERPINE1, SERPINE2, SERPINH1, SFRP1, SFRP4, SGCB, SGCD, SGCG, SLC6A8, SLIT2, SLIT3, SNAI2, SNTB1, SPARC, SPOCK1, SPP1, TAGLN, TFPI2, TGFB1, TGFBI, TGFBR3, TGM2, THBS1, THBS2, THY1, TIMP1, TIMP3, TNC, TNFAIP3, TNFRSF11B, TNFRSF12A, TPM1, TPM2, TPM4, VCAM1, VCAN, VEGFA, VEGFC, VIM, WIPF1, WNT5A

Column: Table_1.xlsx-Table_S3-Table_S3_Univariate_Cox_regression_analysis_results; Table_1.xlsx-Table_S4-Table_S4_LASSO_regression_analysis_results
Caption: subsequent analysis. GSEA (https://www.gseamsigdb.org/gsea/index.jsp) was used to retrieve 201 EMT-related genes, as listed in **Supplementary Table S1**  Click here for additional data file
Genes (6): DCN, LOXL2, MMP14, PLOD2, PMEPA1, SPOCK1
